Paper: PMC2704933
Gene lists read by software from the paper's tables and supplementary files (Rummagene). Names were converted to human gene symbols, whatever the organism studied; row order is not kept.

Column: fml0290-0121.nxml--Official_name
Caption: A summary of the functions, ligands and expression of each receptor is shown in **Table 1**  Selected ligands and expression profiles of the Dectin-1 cluster of C-type lectin receptorsCLEC12ACLEC1BCLEC12BCLEC9ACLEC1ACLEC7ACLEC8A
Genes (7): CLEC12A CLEC12B CLEC1A CLEC1B CLEC7A CLEC9A OLR1
